Paper: PMC8252845 (part 41 of 57)
Gene lists read by software from the paper's tables and supplementary files (Rummagene). Names were converted to human gene symbols, whatever the organism studied; row order is not kept.

Column: mmc5.xlsx-TotalGO-Unnamed_399
Caption: Multimedia component 5
Genes (168): BMP1, TRIM32, LRRFIP1, SPHK1, HNRNPK, EDN1, OXTR, FOXN3, CTNND1, PIAS3, CAPN6, STK40, MORC3, SOCS3, CDC25A, KLF15, TIA1, PLAUR, TLR3, CARM1, SCO2, NFAT5, FBN2, MED13, HIPK1, MYO1D, HPSE, VGLL4, TAB3, S100A9, TGFBR1, COL5A1, MYCBP, PROP1, HLA-G, FOXC1, IER2, IRF7, CLOCK, TP73, TET2, ERBIN, SNAI2, MBNL3, ESR1, CDKN1A, HDGF, HRAS, SPP1, RNASEL, CDC40, ROBO1, COPS5, THRB, PRKCD, ESR2, LAMP1, LIN28B, IL13RA1, ZNF513, RNF2, SRR, TLE4, CCN2, NKX3-1, IKBKB, PTPN14, DEDD, IRF4, ZEB1, CENPF, ITGA5, NCOR2, NR4A2, TJP1, PCGF2, MAP3K9, ZNF254, DLL1, PRKAA1, ELF4, ZNF493, BDNF, NCOA3, HIF3A, CDK16, ACSL4, IL34, ATR, FEN1, KDM2B, MPL, ETV1, BTK, MEF2C, MAFB, PRKACB, GPNMB, ANK2, REL, HDAC1, PRKCH, GREM1, COMMD1, MTPN, BACH1, MRE11, SEMA4D, JARID2, SMARCA4, ANXA2, RAC1, DEK, PRDX6, ADAR, BCL6, PLK1, ECM1, ZFPM2, RELA, PTEN, CASP8AP2, CXCL10, GSTP1, HOMEZ, RHOA, WNT3A, RET, ERBB4, CDKN2A, PTPN2, APAF1, IKBKE, MN1, SKP2, PIK3CG, NTN4, NTF3, FGA, DMTF1, PTPRO, SIVA1, IFNGR1, AKT1, CHRM1, GLI3, PROS1, KDM3A, FOS, DUSP10, NTRK3, ATG5, MAP4K4, NFIA, TIAM1, TCF4, ICOSLG, SND1, MYCN, NCKAP1, LZTS1, TERT, NEDD9, BID, HDAC8, PIEZO1, PTGER4, CHUK

Column: mmc5.xlsx-TotalGO-Unnamed_400
Caption: Multimedia component 5
Genes (171): BMI1, CAMK2G, IRF5, PODXL, ETV1, PRDM1, MEF2A, HTR2C, NR1H3, TET3, ATR, EFNA3, MED13, TCF4, MAP3K12, RHO, DHFR, CHRM1, FKBP1B, CADM1, SEMA4D, PRKCZ, ALK, CD24, CPEB3, ARF4, CCNE2, SOX5, RBL1, ABCC2, NODAL, HSD17B1, TRIM11, EDN1, RELA, MAPK8, MYO1D, YBX1, SPRED2, ATG16L1, PTPN11, MYD88, REST, JUN, HSF2, ESRRA, HRAS, JMY, S100A8, CLOCK, IRF7, FBXW7, ATG4D, NR2E1, INSIG1, HDGF, TRIM32, IL17A, NR4A2, PCBP1, ALCAM, CD44, SPRY2, YAP1, WNT1, HNF4A, GREM1, BCL6, AGPAT2, ICOSLG, ESR2, IRF9, STAT1, ZBTB11, AKT1, OLR1, XIAP, FOXO1, PA2G4, BRCA1, CXCL8, COXFA4, ZFPM2, CDKN2A, TGFB2, MET, GPC3, NFIB, CSNK1A1, TAP1, RBBP8, TBXT, DYRK2, PROX1, NCOA3, FOXC1, PTEN, LCORL, PRKAA1, RAD23B, PDGFB, VEGFA, SMAD4, RAN, CARD10, RUNX3, SP7, ILK, CAMK2D, ENG, MACC1, FOSL1, ABL1, ITGB3, RASA1, HDAC8, NRF1, ATF6, TCL1A, PRMT5, GDNF, UBE2I, PRKD1, SRSF11, ULK1, TSPYL2, STAT6, FOXM1, PRKCD, MYCBP, TLE4, PBRM1, TNFSF13, PTK2, BDNF, CDK19, SATB1, MRE11, LDLR, CREB5, RNASEL, FGFR3, PIM1, RET, ABCC1, CHD4, MTOR, TXNIP, TNFSF11, BMAL1, FLI1, ESR1, G3BP2, DEDD, LEFTY2, CDC42, SP1, SCAI, DDR1, FGA, ADRB1, POU4F2, BIRC5, PTPN14, TGFA, AURKB, ZNF561, ETS1, PRKCB, LRIF1, SHC1

Column: mmc5.xlsx-TotalGO-Unnamed_401
Caption: Multimedia component 5
Genes (166): DNM1L, STK4, HOXA9, AGO1, ARF4, KDM2B, AKT2, SPP1, ANP32A, ATAD2, BACH1, DNAJA4, ULK1, IGFBP3, NTF3, TERT, PBX1, SLC39A8, PDHA1, PTPN2, CYP2C19, MDM4, TP53BP2, PSMG1, SIAH1, FGB, ESR1, FZD5, SLC11A2, CYP7A1, HPSE, PRKCZ, EIF3A, TGIF2, TP53INP1, MYCBP, ITGA6, IRF4, NR1H4, CHRM1, PTK2, MTAP, ONECUT2, TNF, CENPF, MYBL1, NLK, ZFP42, PRMT5, MITF, UBE2I, MCL1, ERBB4, NSD3, UQCRFS1, MAP2K3, NFIB, HSF2, MYB, TCF4, HSPA1B, HDAC8, ACTB, POMC, IL6, MYD88, KSR1, BMPR1A, ESR2, TCF7L1, TNFSF11, SRC, HMGB2, CDKN1A, NEDD4L, ITGB3, EXOSC2, ADAR, FMR1, RELA, NCOA1, ATG5, NEO1, DIRAS3, MAP3K7, MALT1, NFKBIB, ACSL4, TRAF6, SOCS1, NR3C2, BMP1, MTA1, HDGF, HIVEP2, PROX1, GSK3B, ADCY6, RASSF2, DLC1, GREM1, SOD2, TRIM32, DPYSL2, GPR85, PPARA, RUNX3, CXCL8, ARPC5, RBAK, PDIA3, EYA1, ST3GAL1, MED13, BMPR1B, IRF2, TRIM71, YES1, NEFL, ASZ1, UHRF1, DPYD, EIF4A2, MAGI2, HMGA1, PPM1D, COPS5, COPS6, VEGFA, CTNNBIP1, ZEB1, PDGFC, TMEM64, CARHSP1, PRKAR1A, NPEPL1, MEF2A, DUSP10, JUN, PAK4, CAMK2D, ESRRA, RAB1B, CRTC1, IL12A, BCL6, CXCL12, CTHRC1, FASLG, S1PR1, S100A9, CCN2, ARHGAP26, RASSF1, ATG7, ZEB2, PTEN, TJP1, BMP2, FGFR2, BMI1, SNAI2, PTPRF, IL17A, ROCK1, ADAM9

Column: mmc5.xlsx-TotalGO-Unnamed_402
Caption: Multimedia component 5
Genes (168): TGFB2, STK11, MDM4, FOXM1, FBXW7, JPH2, ANK2, FSTL1, YES1, TERT, RASGRP1, MCL1, GSK3B, VSNL1, PAK2, ZIC3, CEBPB, PAM, YOD1, HDAC9, ESR2, FGFR3, COL1A2, ARF4, MAP3K9, MMP9, REST, DR1, HOMEZ, TCL1A, RET, GPD1L, NF1, CDKN2A, PROX1, PPM1D, MGST2, SHC1, TP53INP1, SND1, GFRA3, CREB1, KLF12, TRPS1, NCSTN, GNAI1, XRCC5, BMPR1B, ZFPM2, HNF4A, TXNIP, PBX1, ACSL1, GADD45A, SREBF1, ADAR, TET1, MAP2K7, ZNF83, CTNND1, PKN2, PAX3, SRC, KDM5B, MORC3, ZEB2, FGFR2, CCN1, RUNX2, DYRK1A, IL17A, NR1H4, VEGFA, TNKS2, CD151, AMOT, SFRP4, EIF3A, HMGA2, CHRM1, AGO4, LOXL2, TICAM2, AMD1, MAP2K3, PRDM1, FGB, PEA15, BSG, EMSY, FKBP1B, BASP1, ROBO1, MAP3K7, TNFRSF10B, BACH1, PTPRD, DEK, FASLG, ATF3, SIRPA, SIRT7, GIT1, RAC1, SOX5, CCL7, NCOA1, CD40, HSF2, ROS1, MYC, TCF21, SYK, SPRY2, CDK1, IFNB1, JUNB, ABCB1, SLC11A2, CAPRIN1, MACC1, IL6, POLE3, SLC33A1, PDE7A, PAX6, PTTG1, TFRC, CDX2, NR3C2, THRB, FADD, MALT1, UHRF1, HDAC2, KDM2B, RXRA, APP, SOCS3, FOSL1, TRADD, TAB3, ERBB4, BMP7, SELE, RELA, BCL6, NOD2, HAS2, HIPK3, ZNF513, ACSL4, SH3GL2, IMPDH1, NEDD9, ELAVL1, KDM4A, GNAI2, CCRL2, MED13, CNR1, MAP3K1, MTOR, SMURF1, TNFRSF12A, KDM3A, MAD2L1, CRKL

Column: mmc5.xlsx-TotalGO-Unnamed_403
Caption: Multimedia component 5
Genes (165): ZNF248, PSAP, NFKBIB, FBN1, IL10, NFATC3, AKT1, FGB, CASP7, HMGB1, CCN2, HDAC9, AMD1, RET, LCOR, MDM4, TCF4, BMAL1, PKN2, CXCR2, IRF7, ARIH2, ERCC2, MYC, SECISBP2, EYA1, PTEN, RAD21, PAX6, CDK8, LPL, PCNA, ZNF217, SMURF1, BTK, ROCK1, NR3C2, ATF3, RBL1, HPGD, SDC1, RORC, YOD1, KDM5B, COPS8, HNRNPD, YWHAZ, MYB, HOXB3, BASP1, SRGAP2, WNT7A, SOX7, IL17A, RAB18, SYCP1, TSPAN1, ESR1, SFRP4, RPS6KA4, PHF14, TFAP2A, STK11, XRCC5, NR1H3, NCOR2, KLF12, PDGFB, ECHS1, BRPF3, DOCK5, ZEB2, HELLS, LGALS9, JARID2, UBE2I, EIF3A, CDC40, SERPINH1, CTNNB1, RAB5B, CHEK1, PTPN2, NCOA1, PDGFC, SLC22A3, ATG5, BCL6, INTS6, ARNT, MRPS27, ABL1, RHOA, SGPL1, BCL10, CDKN1C, NR5A2, TDG, CHD9, TCF7, CXCL8, POU2F1, PDE4B, TET1, JAK1, EIF4G1, FOXC1, PIM1, CYBB, CCR6, PTK2B, RELA, TLR4, ARHGEF2, RAD52, RAB1B, GNAI3, IER2, HIF1A, SERPINI1, YAP1, FOXO4, ILK, DAPK1, SFPQ, TIA1, GJA1, KRCC1, TP53INP1, PAM, HIF3A, BRCA1, PPARA, LHCGR, BACE1, PSMG1, ZFYVE9, BMP1, KLF11, NR4A3, RUNX3, CDX2, CTNNBIP1, MMP9, FGFR3, HAS2, TNFRSF11A, TBC1D8B, IKBKB, CDC25A, FBXO11, HDGF, RAB24, MACC1, CDC42, GRB2, PRKCE, ZNF652, PRPS1, PER1, TCF7L1, NPAS3, NLN, CXCR4, KLF6

Column: mmc5.xlsx-TotalGO-Unnamed_404
Caption: Multimedia component 5
Genes (166): MAPK8, CASP7, GCFC2, SLIT3, DAB2, PIAS3, CASP8AP2, EPHA2, PCGF2, TAB2, DKK2, PAM, KLF11, RAB1A, EZH2, ATF3, MAP4K4, ACSL1, CD8A, ISCU, BMPR1B, BMPR1A, FZD3, MYCBP, HOXB3, RAB13, ZNF493, FHIT, CCNL1, MEF2C, DEFB1, PRDM1, HIPK1, SDC1, TNFSF13, MAOA, ETS1, WNK1, MEF2A, GRM7, JAK2, TLR4, ZNRD2, CTHRC1, AMOT, WWC1, HERC4, MAP3K7, ZFP36, RDX, ITGB3, MAF, POSTN, IL6, PTP4A1, TRIM68, VEGFA, ACTB, SEMA4D, ARHGEF2, NR4A2, FOS, IRF4, PRKG1, ZFPM2, GNA13, CDKN1C, CLU, FZD6, HDAC8, PAK4, BMP6, RUNX3, TFAM, GATA3, UBE2I, BDNF, TCF12, NFAT5, LCOR, SATB2, ING4, BACH1, TAGLN2, NFIA, TCF21, REL, TP53INP1, POR, UHRF1, MORC3, HIF3A, BRD7, CTNND1, NR2E1, BCL2, FOXP1, ENG, RECK, PBX1, NEDD4L, PRPS1, TF, POMC, CDC40, PGR, IGFBP3, TRAF3, SREBF1, ABL1, TERF1, TNFSF11, MGMT, PPARA, PPM1D, E2F6, UBE2C, GLI3, CKAP5, PPARG, CDKN1A, SMAD4, JMY, TNFRSF11A, NR5A2, RPTOR, PRKCE, TRPS1, UBE2A, GNAI1, CXCR2, TBK1, KMT5A, LRRFIP1, FOXO3, LIN28B, E2F1, FOSL1, COPS5, COL3A1, GRIA2, EGFR, CARM1, BMP2, RBL1, ALOX5, BMAL1, GNAI2, PSMD9, YBX1, ALCAM, SUFU, ARHGAP19, MASTL, TCF7, GPD1L, RASGRP1, NR1I2, TOPORS, PIK3CD, MT-CO2, ILF3, ADAR, RAC1, VEGFC, PTGS2

Column: mmc5.xlsx-TotalGO-Unnamed_405
Caption: Multimedia component 5
Genes (164): SNAI2, PAX6, RAD23B, CXCL12, PCK1, SREBF1, TRPS1, SMAD5, CCL5, CASP8, NPAS3, CDK16, NFIA, TP53BP2, HAS2, ATG5, PTPN11, ARID1A, KDM3A, NR2E1, BRCA1, TGIF2, DAXX, MACC1, SHC1, MAPK7, BECN1, NOS3, GJA1, FBXO31, ANP32A, COPS5, AGO1, LIMK1, AGPAT2, TRIM8, POLE3, SDC1, CA2, ATF3, SEMA4D, WT1, YAP1, DDIT4, ID1, IRAK1, CDKN2B, PRKG1, DMTF1, DVL1, NRF1, MYC, PPM1A, FUT8, SMAD4, RASSF2, ARF4, PAK4, CD8A, MED13, ATF6, BCL6, MAOA, FOS, NPNT, MAP4K4, ILF2, CDKN1A, WWC1, IFI27, TRIM24, HNF4A, GRM4, TLR3, FHIT, SIX2, FOXJ3, VGLL4, SMAD1, NCOR2, POLD1, FASLG, PTP4A3, ZBTB4, PDCD10, RELA, IL6R, PRKAA1, POLR1H, FOXO3, SDC4, PRKCE, PRDM1, SOX6, CDH5, FBN1, BRPF3, CD40, KLF12, RUNX3, TGFA, ESRRA, KCMF1, MRE11, BGLAP, HDAC2, CPEB3, OTUD7B, PAX3, PHLPP2, INPP5A, ZEB2, DMD, FGFRL1, TNFAIP3, EIF3A, BRCA2, ARNT, LRIF1, ETS1, TYMS, TNFSF13, ATG7, PRKDC, BACH1, ATG4B, INSIG1, SRC, ROBO1, KDM2A, JUN, TAB2, TRAF7, STOML2, RASGRP1, LGALS9, PRKACB, IL6, TICAM2, TNK2, PTGS2, HMGCR, MPL, PIEZO1, CHEK1, CTNNB1, TP73, EPHA5, TSPAN1, HNRNPU, NTN4, MAP3K7, E2F6, SLC26A3, TFEB, CDK8, FAF1, BDNF, ITPR1, PTX3, NRAS, HNRNPD, DOCK4, RNF2

Column: mmc5.xlsx-TotalGO-Unnamed_406
Caption: Multimedia component 5
Genes (163): SEMA4D, STK4, BCL6, TCEAL1, ATR, TP53INP1, SIAH1, NTN4, DIRAS3, PLAG1, DEDD, ABL1, CACNB3, CARD10, BMP7, SETD2, JUN, QKI, TRAF6, CCNF, VAV3, PRKAA1, ATF4, CAMK2G, NTRK3, NTRK2, EMSY, DAB2, FASTK, EFNA3, CYP19A1, MACC1, WWC1, YWHAG, FGB, TICAM2, PPARA, KLF13, HPSE, LZTS1, CYP7B1, LATS2, HTR2C, CPEB3, PBRM1, NCOA1, BMP6, IGF2, ELF5, HIF3A, FOXO3, NFKBIB, ADAM12, MCM3, NR1H3, AGO4, PDGFA, ACVR1B, MAPK7, IRF2, FCGR2B, MYD88, RARB, CXCR4, MITF, KLF15, FOXQ1, PIK3R1, INPP5D, JAK2, TET1, CDKN2A, KLF11, UGT2B15, SH3GL2, LGR4, SPHK1, BCL2L11, TCL1A, BMPR1B, ANP32A, RAB27A, BTK, GREM1, NF1, NCOR2, CASP7, CSF1, TRPS1, EZH2, HIPK1, RUNX2, IFI27, BACH1, TAP1, MXI1, GLUL, NPAS3, UHRF1, CRTC1, NCOA3, LIN28B, VLDLR, YWHAZ, FOXP3, TREM2, ZBTB4, TFEB, NR4A2, EIF4A2, BAG1, RNF2, RHOC, TNFSF11, EGLN1, KIT, SLIT3, XRCC5, IER2, DKK1, CCN2, NR3C2, BNIP3, TDG, PTPRD, NR4A3, OSTF1, DPYD, CCL5, FOXO4, FASN, TCF4, SKI, ESRRA, RNASEL, ILF2, ZFPM2, SYCP1, EIF3A, MAOA, HOXA10, KDM3A, HNRNPA1, FOXO1, SNCG, NPNT, KCMF1, AGTR1, TNIP2, ETV1, ITGA11, ZNF254, RAC1, PRDM1, RASSF5, IKBKE, ERBB4, HRAS, RPL11, HOXD8, FOS, MAP3K5, GRM7

Column: mmc5.xlsx-TotalGO-Unnamed_407
Caption: Multimedia component 5
Genes (155): VEGFA, H2AX, BRCA2, IL6, FLOT1, ABL1, BNIP3L, DEK, RET, MPL, MEF2C, MAP2K3, RFX6, AMD1, CCL20, IL17RB, SETD2, CXCR4, MUC1, ENG, HIVEP2, CYP2C8, GPNMB, GRM4, HNRNPU, SLC11A2, GPD1, HRAS, NCOA1, DDIT4, BMAL1, PRMT5, TBXT, TET2, LCORL, DAXX, HNF4G, SEMA4D, MEF2A, MAP3K14, ARID1A, TNFRSF11A, DLC1, RAD50, ZFPM2, NR1H3, GRB10, CDKN1A, HNRNPD, OTUD7B, PDE7A, XRCC2, YOD1, FOXP1, ELF5, MPRIP, HIPK1, PTCH1, TOB2, TTK, JAZF1, CSF1, DAPK1, TET3, PTTG1, PBX1, FGG, MAPK7, PRKDC, PTK2, ITGB1, P4HB, EIF3A, ELAVL1, FZD7, RASAL2, EPHA2, TACSTD2, CD40, CHD4, ADAM9, GDF5, CARM1, IGF2BP2, RNASEL, MYLIP, AURKB, CREB5, FSTL1, CPEB1, GLI3, FGA, PIK3R1, SET, GLUL, IRS1, NF1, RELA, PAM, DR1, CD274, CASP3, SNX6, CDC7, EYA1, CTNND1, MYC, CCNE2, ESR2, MAP3K7, GPC3, TBC1D14, ERN1, ZNF493, LEFTY2, BMPR2, NCKAP1, NCOR2, BGLAP, RAC1, PRDX6, MMP14, MSLN, MAFB, GATA3, TREM2, HDGF, PRKCZ, S100A8, UBE2N, MSC, DNMT1, CTNNB1, PRDX3, BTRC, TLR4, NOTCH1, RHO, BRCA1, WEE1, RECK, INSIG1, ADAR, HSPB2, DKK1, FURIN, IGF2, ZNF217, ILK, CDKN2A, UPF2, TRIM32, MACC1, BCL6, PIAS3

Column: mmc5.xlsx-TotalGO-Unnamed_408
Caption: Multimedia component 5
Genes (158): TLR7, UBE2C, COMMD1, TNFRSF10B, RUNX2, PIM1, ELF4, CLOCK, DYRK2, MYBL1, GPC3, FGFR1, ROS1, MAP3K14, FYRD1, NAIP, EXOSC2, JAK2, E2F2, SMAD3, THRB, TBCA, HMGB2, SYNCRIP, ZBTB4, PAX6, ELF5, DDAH1, CDK19, RNF43, DUSP2, FGF8, RPIA, SUFU, TRIM32, AGO1, CASP8, POR, STK40, PCBP2, SP7, TGIF1, IL6, TP53INP1, HMGB1, ELAVL1, DAB2, SERPINI1, VIM, TP73, MAP3K7, BMAL1, ITGB1, RORC, MAP4K4, COPS5, PRKCE, POMC, SAP30L, RELA, TLR4, PHF14, PPM1D, SPHK1, SUZ12, RAB27A, TCL1A, STIM1, WT1, PTPN11, FASLG, YAP1, UBQLN1, PRKCD, UBE2A, CREB1, BBC3, ZFP36, MN1, ROCK1, CRTC1, AXL, HSF2, MALT1, ABL1, NLK, RARB, CCL5, NSD3, S100A9, RAD51, RAD50, ADAM9, MAP2K1, SLC2A4, NR4A3, NRF1, MCM8, ONECUT2, INPP5F, G3BP2, ARHGAP5, MYC, IL13, HMGA2, RET, CCR6, MAGEA2, RPL11, LATS2, ACVR1B, SEL1L, TRIM71, TGFB2, FAS, HIPK1, CASP3, SNAI2, BCL6, CSF1R, HNRNPA3, KLF4, TPM1, EFNA3, ZNF248, ATG7, SLC22A7, IFI27, IL13RA1, HIVEP2, BRCA1, TRPS1, SPDEF, STOML2, BECN1, CHRM1, LIN7C, PPARA, CHD4, CDKN2A, ITGA6, SYCP1, NEO1, GDNF, NR4A2, PTK2B, METTL3, HDAC2, NCOR2, RUNX3, TET3, PKN2, TGFBR2, EDN1, TACC3, CHUK, FOXP1, SFPQ

Column: mmc5.xlsx-TotalGO-Unnamed_409
Caption: Multimedia component 5
Genes (159): RXRA, CCNF, POU2F1, CARD11, ADAM9, ERBB4, BCL6, DVL1, FGFR2, GPR85, HAS2, VIM, RFX6, NR2E1, BCAR1, IRAK1, CASP8AP2, HDAC2, SMURF1, PRDM1, MUC1, IL25, MEN1, LOXL2, MECP2, HIPK1, PRKDC, UBE2I, SERPINB5, TCF12, PRKCB, DNMT1, BMP2, VEGFC, S100A8, ZNF254, TNK2, ELF4, DAPK1, LAMP1, TF, BMPR2, RDX, CEP83, SNAI3, ANKH, ITPR1, NTN4, CXCL8, FMR1, IFNGR1, AURKB, TRADD, ETV1, MET, ALK, MAP3K5, SOCS2, RAB13, BCL10, LRIF1, DNM1L, INSIG1, SGPL1, SNAI2, HOXA10, SERPINB9, IL6R, CDH5, IRF4, CRTC1, DPYSL2, BTK, IL6, BRD7, HDAC9, ITGA6, PTPN14, KDM4A, AR, DOCK5, CASR, AGPAT2, RAN, LATS2, FURIN, KMT5A, SKI, LIN28A, SYCP1, SDC4, ATF3, BMAL1, PPP1R10, SLC1A2, ETS1, FOXO3, HDAC1, MAF, POSTN, FASLG, ANGPTL4, IKBKB, PSAP, CREB1, BUB1, CASP8, CXCR2, PTK2, CCNL1, IRF5, NR3C2, ONECUT2, MAD2L1, CASP3, PROP1, EGLN1, SOX6, GLUL, NCOA1, MSC, PTCH1, SPRED1, E2F1, MAPK9, ZNF217, TCF21, TIAM1, ETS2, PDGFA, GDNF, BACH1, CLOCK, STAT5A, E2F2, ZNF248, SLC16A1, KIF26B, AGO4, TNFRSF12A, SYNCRIP, PAK2, EXOSC2, NR1H3, TNFRSF11A, ZFPM2, ING5, CDC42, ESR1, MAP2K3, ZNF83, PIK3CB, PCGF2, IRF2, ARHGAP19, DMAC2L, POR, GLI3, STMN1

Column: mmc5.xlsx-TotalGO-Unnamed_410
Caption: Multimedia component 5
Genes (157): IKBKB, ANXA2, FOXO3, ESRRA, HRAS, PPM1D, SPHK1, IDH1, S100A9, TOMM20, CRTC1, DVL1, CDK1, SREBF1, REST, MTSS1, TRIM71, POU2F1, BNIP3, DLL1, AKT2, NODAL, CD151, NR4A3, MCL1, SND1, RELA, TOPORS, PTX3, DAXX, FOXM1, CASP7, MAFB, NCOA3, HDAC8, CEBPB, CLOCK, CCN2, PPP2R5E, IRF9, IL10, MPPED2, PIK3CG, APAF1, CDKN1A, DAPK1, GNAI3, NEO1, ROBO1, PTK2B, CROT, GDNF, RORC, SYNCRIP, ADAM12, CXCR4, CHEK1, AGPAT2, WNT4, TP53INP1, FGFR2, MDM4, PTP4A3, SFPQ, KLF11, SSRP1, GLI3, ARHGEF2, WNK1, NSD3, LCOR, ERCC2, AKT1, KDM3A, COL1A2, NR1H3, TCF21, NR1H4, MPL, MAGEA2, ZFPM2, TET2, POR, PRPS1, FKBP1B, PRKCZ, LDOC1, JARID2, CASR, WNT3A, BCL2L1, GREM1, CHD4, FGA, RXRA, PER1, ARHGAP19, PBX1, XPA, MACC1, LIN28B, PCK1, PURA, ITCH, ZFP42, JAK3, TERF1, ABCB1, BIRC5, LLGL1, THRB, NPNT, LOXL2, UGT2B15, VLDLR, RNF123, SH3GL2, DMTF1, BCAR1, GDF5, PTTG1, PTEN, SMARCA4, MECP2, HIF1AN, PLAU, TCF4, MTHFR, IL17A, BTRC, TERT, ITGB1, PHF14, PPARA, NR0B1, TRAF6, S1PR1, KLF6, PLXNB1, HPGD, AR, TDG, PROP1, JAZF1, HMGB1, COMMD1, MCC, HIPK1, BMAL1, PIM1, IFI27, PPM1A, ENG, CD24, HOMEZ, PRKD1, ETS2

Column: mmc5.xlsx-TotalGO-Unnamed_411
Caption: Multimedia component 5
Genes (158): ROBO1, E2F1, RET, SRC, CASR, TAGLN2, SOCS2, ELMO2, IMPDH2, IGFBP3, CEP83, HELLS, NLK, HDAC8, SMC1A, TP53INP1, PTEN, PCNA, DR1, MAP2K3, LRIF1, JAK3, RAD50, LPL, TRIM11, LGALS9, BMI1, ECM1, AURKB, FOXO3, STAT5A, ABL1, SFPQ, PIAS3, ITGA6, NPAS3, BCL6, MAP3K12, PAK2, BTRC, UQCRFS1, RPL11, CENPF, RPTOR, TSPYL2, NFYC, AKT1, ESRRA, RARB, ZNF513, FEN1, CREB5, HSPG2, MTDH, HAS2, DYRK1A, NCOR2, RELA, RAD21, GRIA2, NR2E1, CEBPB, PTBP3, ZFP36, PAK1, TCF12, CYLD, FSCN1, AXIN2, SOX6, SMARCD1, BTK, CASP8AP2, MAP3K7, CDKN2B, LEFTY2, IDH1, TCF21, KCMF1, SMAD3, GREM1, NCOA1, BCL10, BAG1, PTK2B, KLF15, DNMT3B, CKB, DAXX, CTNNB1, IL6, MT-CO2, TFAM, ITGB3, VEGFA, TRAF6, ADCY6, PRKAA1, MTA1, FGFR2, SAPCD2, ADAM12, ILK, TAB3, DMAC2L, CLU, KDM3A, ERCC2, PTPN2, NF1, WNK1, S100A9, DDAH1, PTK2, OLR1, SUFU, HPSE, RBAK, LRRFIP1, ATF6, EYA1, CIT, HSPA8, TGFBR2, LOXL2, AMOT, KDM5B, TRIM32, BNIP3L, JPH2, BCAR1, ZNFX1, BMAL1, YBX1, KLF6, TOPORS, DAPK3, ATAD2, SRCIN1, HIF1A, STAT1, ARNT, TGIF1, NFIA, FBN2, ATG4D, ACTB, EZH2, DNMT1, PPP1CC, STMN1, CYP7A1, CDKN1C, AGO4, BRMS1, PBX3, CPEB3, MAF

Column: mmc5.xlsx-TotalGO-Unnamed_412
Caption: Multimedia component 5
Genes (162): NPAT, CISH, TRIM71, SMAD1, TF, BMP2, PTPRD, TYMS, MAP3K5, ZNF83, INPP5J, EPHA2, BDNF, SMAD4, BGLAP, NR0B1, ASZ1, PDGFC, FCGR2B, DEDD, NCOA1, ATF6, ZEB2, TRAPPC2, SNAI3, EN2, SNCA, NTF3, DPYSL2, CALCR, MATR3, EXOSC2, RBBP8, TRPS1, CCN2, SPRY2, TFAM, NEO1, VEGFA, HOXA1, HMGB1, MAFB, FOXJ3, IGF2BP1, S100A8, SOX2, BMAL1, YAP1, GRM4, DR1, UBE2I, COPS5, PCBP1, GCFC2, NEFL, LDLR, NPNT, HSPA1B, NKX3-1, CLOCK, NRF1, NR2E1, DPYD, NSD3, BCL2, ATF3, BSG, PA2G4, PIK3R1, TBC1D14, ERBB4, SET, IRF5, SLC26A3, MYADM, SRC, JAK3, FOSL1, ZFPM2, SFPQ, NAV3, FADD, TACC1, ATG5, CLDN10, ANXA2, ARHGAP12, SNAI2, SCO2, CREB1, PRKAR1A, ZEB1, SETD2, DTL, RAC1, RELA, NTRK2, PPM1D, MUC1, MAP3K9, PTCH1, ARID1A, EIF4G1, TREM2, MAGI2, RHO, MRGPRF, DDIT4, TRAK1, MSI2, JUN, GATA3, ECM1, KMT5A, MAPK8, FEN1, SDC1, RBL1, TGFB2, ABCA1, CHUK, NR4A2, TAX1BP1, HDAC9, GNAI3, ITGA11, HNF4A, SFRP4, TSPAN1, ATG16L1, CARD11, ELAVL1, IRAK1, CYLD, TRADD, NR5A2, TLR3, NCOA3, BRD7, FLI1, ZIC3, KLF11, IL10, PER1, DAPK1, HNF4G, FZD3, REST, NRAS, TNFAIP3, DMD, ROBO1, BMPR2, TET3, RBBP4, PRKACB, ADCY6, ESRRA, E2F5, FOXP1, BRPF3, RPL11

Column: mmc5.xlsx-TotalGO-Unnamed_413
Caption: Multimedia component 5
Genes (160): HDAC1, TNF, RHOBTB1, MGMT, SLC2A1, KLF4, PAK2, BTRC, PBX3, DEFB1, CD274, FGFR1, DR1, THRB, SOCS2, SPRY1, HLA-G, HIPK1, TRAF6, PURA, ZBTB4, WNK1, ABL2, NR3C2, PEA15, DEDD, NFAT5, FOSL1, BTG2, RAB14, PRKCH, ESRRA, CHUK, BMP7, CYLD, ZFYVE9, ILF2, RPS6KA4, SMAD1, DNAJB11, PCBP1, MRPL18, AKT2, WNT3A, BMPR1A, DNMT3B, CRTC1, MAGEA2, ENG, COL10A1, HMGA2, CCNG1, RAB1B, VIM, FKBP1B, CRKL, GDNF, TFRC, MAP2K7, KLF11, WWC1, COL5A2, CENPF, MARF1, FOXO1, HDGF, HMGB2, RNF43, STAT1, CDK8, IGF2, FURIN, NFKBIB, PRKD1, NLK, PKN2, HOXD8, BCL6, TET3, PPARA, CXCR4, DPYSL2, PPP1CC, SLC2A4, PLAU, NOTCH1, FOXQ1, CARD11, ARIH2, CUL5, ALK, ANXA2, DIRAS3, RECK, MTOR, JAK3, STAT5A, SREBF1, GNAI1, PTPN2, UPF2, AKT1, BMP1, BMPR2, SETD2, SPIN1, RELA, DMTF1, S100A9, NCOA1, FGFR2, PPM1K, ACVR1B, PIK3CG, FZD6, CDKN1A, RAB1A, DVL1, PRDM1, IRF2, TCEAL1, IL12A, CTNNB1, TGFBR2, EFNA3, DPYD, FGF8, IL34, KLK10, CDC7, CYP2C8, UHRF1, TAF10, PDGFC, GSTP1, E2F1, HOMEZ, FOXN3, OXTR, LGR4, TERT, ATM, DEK, ITGA6, ECM1, ATG9A, CXCL12, TAB2, TGFBR1, COPS5, ATG4A, NAIP, APP, LRRFIP1, PRKAA1, KDM4A, BID, CLU, IRF5, ROCK1

Column: mmc5.xlsx-TotalGO-Unnamed_414
Caption: Multimedia component 5
Genes (160): RUNX2, QKI, MEF2A, TRADD, IGFBP3, IRF7, TTK, CREB1, REPIN1, TP73, BCL2, MTA2, GADD45A, PPIB, CREB5, CRTC1, PBRM1, PDE7A, SMAD4, ATG5, RUNX3, MAP3K14, PRKCH, SP1, TNIP2, CD40, DACT3, MTSS1, XRCC5, JAK1, RBFOX2, TYMS, COPS8, HK2, CD44, NRP2, RAN, GATA3, SMAD3, ZNF248, ERBB4, HSF2, ARF4, NR0B1, TERT, KLF4, DR1, PIM1, MAP3K7, BSG, NR1I2, PRKAA1, MAPK9, TBXT, IGF2, HDAC2, WNT7A, FGFR2, VAMP2, CCL20, ILK, ZNF28, FOXO3, ABCC1, DPYD, TRIM11, TBXA2R, BMP7, PTGS2, LPL, HDGF, RAB1A, PTPN14, AR, FZD5, MYC, PCBP2, TET3, NR4A2, SLC26A3, TGIF2, ELAVL1, PKN2, PRPS1, NR2E1, PADI2, KMT5A, ITGB3, PPARG, MAD2L1, MICA, WWC1, ARNT, HMGB1, SCAI, MASTL, ADAR, KDM4A, MAGI2, UCP2, PIK3R1, ZEB1, KCMF1, TNFRSF11A, CXCL10, PTK2B, ADRB1, CCN1, STK4, NR1H3, TGFBR1, RAD23B, MYO1D, GPS1, NCOA1, HDAC1, TRIM8, CDC7, FMR1, PIK3C2B, RASGRP1, REST, LIN7C, JUNB, MMP14, CSF1, YES1, TNFSF13, NPNT, TSPAN14, ESRRA, BCL6, NPAS3, PTTG1, GNAI2, PAX3, MYBL1, BCL2L11, TRAF7, TLR4, ACTB, CCDC88A, ITGA6, HMGA2, GLUL, SET, HIF1A, TFAP2A, NOS3, SNAI2, BCL10, UBE2N, ZBTB4, NR1H4, JAK2, MAP3K5, EIF4G1, UBE2C, SIVA1, STMN1

Column: mmc5.xlsx-TotalGO-Unnamed_415
Caption: Multimedia component 5
Genes (162): SMARCA4, ATG7, FASTK, SNAI2, SNX6, SEMA4D, BMAL1, YWHAZ, CXCR4, SOD2, SAP30L, PTP4A1, HIPK1, AGO1, MSC, LGR4, CHUK, MYBL1, SLC1A2, CREB1, MEF2A, RNASEL, PROX1, HDAC8, MAGI2, TBC1D14, PRDM1, HELLS, ROS1, SMC1A, LPL, EYA1, IARS1, HIF1A, HSPG2, HNRNPD, STOML2, COL4A2, SOCS1, AR, IER2, MAP2K3, MAP3K7, BDNF, GNA13, TNK2, CIT, MMP14, PRKAA1, ASZ1, CBR4, SKI, PKN2, CYP7B1, BCL10, INTS6, IKBKB, PLK1, HPGD, HSPB2, AKT2, S100A8, IGF2, FOXO3, NPNT, FGB, INSIG1, CDC7, BRCA2, COMMD1, ULK1, HDAC2, JPH2, HMGA1, GRM4, MECP2, FGFR1, HSF2, GNAI3, SLC2A1, PTPN2, MCL1, G3BP2, AMFR, DYRK1A, TNF, DKK1, LIMK1, ADAR, ID1, HDAC6, MCM3, PPARA, NF1, ABCC2, ZNF254, HNF4A, NCOA1, MYCBP, STMN1, RAC1, GPS1, LDLR, APP, UBA7, LIN28A, FOSL1, HMGCR, EPHA5, NAA10, ROCK1, DRD1, SMURF1, CRKL, PIK3CG, EI24, ELAVL1, IRF9, DKK2, MTOR, XRCC5, SDC1, TGFBR2, CD24, CHEK1, ABL1, SUZ12, CDC42, PRPS1, NAIP, PER1, IRF7, NR5A2, BCL11A, MAP4K4, FOXE1, XIAP, ZNF217, TNFSF13, PIK3R1, CDK1, IL34, HOMEZ, E2F1, SP1, HNRNPA1, SHANK2, CPEB1, TGIF1, JARID2, GLI3, COPS5, SRC, CDKN1A, FZD6, BMP1, MAP3K12, EDN1, PRMT5, YBX1, HOXD8, KDM3A

Column: mmc5.xlsx-TotalGO-Unnamed_416
Caption: Multimedia component 5
Genes (157): STAT6, DAB2, NCOR2, RAX, PAM, ITGB1, BRD7, SRCIN1, DMAC2L, JUN, FOXO4, AIP, SSRP1, S100A9, ATR, IRAK1, MECP2, RAB1A, PRKAR1A, PTGS2, ANG, TLR4, PRDX3, EPHA2, TRPS1, TCF12, ARHGAP12, CYP7B1, ZNF493, FOXJ3, CRKL, CCL5, PRKCZ, BECN1, RASSF2, ALDH5A1, COMMD1, STIM1, CCN1, HOXA1, IMPDH1, FOSL1, ARF4, SYCP1, ADRB1, HSPA8, VLDLR, FOXP3, MTA1, PRKACB, FUT8, CREB5, GSK3B, CTBP1, S100A8, IL25, CREB1, CCR6, CAV1, FASLG, WNK1, SIRT7, TAP1, SIRPA, APP, KIF26B, TP53BP2, RBAK, SOX2, IL6R, TNFAIP3, MDM4, UBR5, GRB2, GATA3, GPR85, HNF4A, ZNF652, PPARA, JAK3, CHD4, TET1, SPRY4, FMR1, MAP2K1, LRIF1, ETS2, CA2, COPS8, MAPK7, AGPAT2, MED13, CCL20, ZEB2, FGFR1, CLOCK, SRC, ESRRA, TGFBI, LATS2, XPA, KDM3A, KCMF1, HSPG2, WNT7A, TGIF2, SGPL1, CDKN2A, BCL2, LDOC1, TWF1, IL6, MALT1, CD274, RAB1B, STOML2, RAB13, TBC1D2, PSMD9, NAIP, TRAF6, MAP3K5, LCOR, ROCK1, DEFB4A, PDGFA, TMEM64, MET, UBE2N, ERN1, FOXE1, MPL, HDAC2, NR1H4, ZNFX1, TICAM2, SYK, ATG5, XRCC2, GPC3, DAPK3, AGO4, FGF8, IDH1, NR1H3, RHOA, KIT, GRIA2, YBX1, CD44, ATG7, NLK, BRMS1, NR3C2, GNAI2, RBFOX2, MYLIP

Column: mmc5.xlsx-TotalGO-Unnamed_417
Caption: Multimedia component 5
Genes (161): SMARCA4, DYRK2, DICER1, CLOCK, CYLD, RASGRP1, HIPK1, PDGFA, CDH5, NR4A3, BASP1, PKN2, NFIA, ING5, MEF2A, PRKCE, SND1, DMTF1, SMAD4, RAB1B, TCEAL1, ANXA2, KDM5B, COL5A1, HDAC2, MGST2, IL17RB, IFNGR1, UBR5, MAP3K12, COL1A2, MECP2, UHRF1, PRKCD, NR2E1, MAP3K7, JAK2, CASP8, TNF, PRKDC, IL6, DNMT3B, ARHGEF2, PIK3CG, PDCD4, FAF1, EIF4G1, PDE7A, BMPR1B, FOXO1, XIAP, TCF4, SATB2, CDC42, HMGB1, SLC33A1, RAB14, MAP3K9, BRCA1, TBK1, PTPN1, ZNF254, PRDM1, KDM2A, SMAD5, PIAS3, NPNT, WNT7A, NCOA1, RHOA, CDC25A, PRKACB, FGB, SOCS3, SUZ12, BCL2L1, MYLK, COPS5, CCL7, TERT, ETS1, OXTR, SLC22A7, SDHD, SMN1, CLU, ARID2, ENG, TDG, FZD3, PDIA3, TGFBR1, S100A9, NTRK3, BTRC, DKK2, HNRNPD, FOXO3, MAP2K3, RAB23, DKK1, SECISBP2, TFEB, ELF5, TLR3, ATF4, DHFR, SOD3, ESR2, SETD2, FOXJ3, RASSF1, DMAC2L, RNF2, HNRNPK, TGM2, STK11, CDC14A, ADAM9, BNIP3, PTBP3, RPS6KA4, MAFB, CHEK1, JMY, TET3, DNMT1, GREM1, ZNF248, BDNF, FBXO31, KMT5A, TSPAN14, COPS8, RDX, FOXN3, SPDEF, DET1, RBL1, MED13, PAK1, METTL3, ZFP42, SUFU, RHOC, NFKBIB, PLAUR, CREB1, EDN1, CADM1, HSPA8, RAD52, ROS1, LDHA, CARD11, GDF5, STIM1, NTF3, TFF1, MSLN, TSPYL2

Column: mmc5.xlsx-TotalGO-Unnamed_418
Caption: Multimedia component 5
Genes (155): DNM1L, DPYD, PDLIM5, ACVR1B, ZNF561, TDG, SFPQ, NR2E1, PSAP, TCF12, RET, IFIT2, MBNL3, DKK1, SLC2A1, TBXA2R, KDM2A, RUNX1, ATG7, MAP3K5, UBQLN1, TCEAL1, GLI3, ABCB1, NPAT, SET, PSMG1, CDKN1A, HNRNPD, IKBKB, FGFRL1, MYO1D, NEDD4L, FUT4, NFYC, OLR1, ADRB1, VEGFA, BNIP3, PCK1, AXIN2, ADAM12, ARHGAP5, ROBO1, TNK2, SRSF11, SOD2, CASP3, DEK, TRAK1, PPARA, FGG, SPHK1, TGIF2, CTNND1, PBX3, E2F1, TTF1, SND1, CALCR, RASSF5, PBRM1, PRKG1, CD44, FOSL1, MAP3K14, PTPRF, WASF3, IL17A, RAD50, PRKAA1, ILK, HMGA2, SYNCRIP, EMSY, RASGRP1, TFAP2A, PCGF2, IDH1, NR5A2, SOX6, CD226, FOXQ1, NAA10, FOXO3, PRKCE, CLOCK, SPRED1, FZD7, DUSP2, PSIP1, SDC4, IRS2, PPP2R2A, ATG4C, JUN, IARS1, SHC1, ZNF513, DAB2, HMGB1, POU2F1, RAD23B, TRIM71, ERBB4, EIF4G1, CHD4, MAFB, RELA, LIN28A, MAPK7, NTF3, PIM3, WEE1, ALOX5, CNR1, ICOSLG, FZD3, HSPA1B, INTS6, MEF2A, TSPYL2, POR, SETD2, HNRNPA1, PDGFB, PKNOX1, CREB1, IRAK1, FOS, PIAS3, IGF2, TOMM20, SATB1, CDC7, HDAC2, CUL5, ARNT, MAP4K4, KDM3A, TNFSF11, MET, STAT1, UBE2A, TYMS, SOCS3, BCL10, ILF2, ECM1, RASSF2, PTEN, RAD21, TNF, CA2, NDRG2

Column: mmc5.xlsx-TotalGO-Unnamed_419
Caption: Multimedia component 5
Genes (156): PTEN, RAB5B, TBXT, HMGA1, DOCK1, PDGFB, PGR, DPYSL2, BMPR1B, RDX, SRSF11, CHUK, FOS, GREM1, TRPS1, SET, PLAU, TCF12, DLL1, NR1H4, FOXP1, PTP4A1, S100A8, ZFP42, SOX6, FZD6, CSF1R, AURKB, EMSY, MASTL, DAXX, CDC7, NCOA3, ISCU, RHOA, IRAK1, SPP1, CCR6, QKI, BMP2, TRAF6, SFPQ, FAS, FOXO1, PIK3CB, IGF2, PRDM1, CREBZF, CTNND1, HIPK1, ATG7, HSPA1B, FOXM1, ZNF28, CASP3, NR3C2, ROCK1, CDKN2A, YAP1, KDM3A, ZEB1, CAMK2D, E2F1, HMGA2, LIMK1, IGF1, PEA15, HDAC1, S100B, TGFBR2, TET3, RBBP4, BTRC, CTHRC1, RHOC, PICALM, YES1, PRKCH, IFI27, PPP1R10, CD276, BRAP, PDGFA, SEL1L, PDE7A, RUNX3, SLC2A1, IRF7, PIM3, RET, ECM1, BRCA2, NOD2, EN2, HIF1AN, SUZ12, E2F5, INTS6, MAGI2, HDAC6, FOXO4, AGO1, TAB2, CARD11, PDGFC, ESRRA, OLR1, GPNMB, IRF5, GCFC2, TP53INP1, FGA, IL34, PTPN1, HIF1A, MMP1, PIAS3, MSLN, ATF6, NKX3-1, CD44, ANXA2, ING1, SPDEF, PRDX6, ATM, RAB1B, SEMA4D, TNF, CYLD, DRD1, COPS6, ERN1, FUT8, PRKDC, TET2, ELF4, IKBKB, BMAL1, TNFAIP3, CTNNB1, UBE2I, CYP2C8, PKIA, CXCR4, ALK, ULK1, AKT1, TLR4, CNR1, GADD45A, CUL5, DNMT1, MYO10, SECISBP2, MECP2

Column: mmc5.xlsx-TotalGO-Unnamed_420
Caption: Multimedia component 5
Genes (152): ZNF513, KPNA4, FOXO4, ANG, PRKACB, RNF2, RET, CHD9, FOXO3, APAF1, BAX, CDC7, CREB5, TNKS2, ATF3, FZD7, GPC3, SUFU, PRKG1, BACH1, DR1, TRAF6, SMARCA4, YWHAG, MAP3K5, SMC1A, IRF5, SGPL1, UQCRFS1, GNA13, MXI1, S100A9, ATG4A, GRM4, GNAI1, UBQLN1, CREBZF, MTOR, CADM1, JPH2, TFAP2A, TNFRSF11A, HIF1A, VEGFA, NTRK3, GDF5, MYLK, UBE2I, FLI1, TNF, ARHGAP12, SEMA4D, SERPINB9, INSIG1, HOXB3, ERBB4, DVL1, IL18, SP7, FBN1, HNF4G, MMP16, MYCBP, HDAC8, IRF2, G3BP2, EPHA2, RYR3, NR4A3, SHC1, ZNF248, IRS2, PAX6, MAP3K7, SYK, ATG4B, ITGA6, ABCC1, ESR1, PTGER4, CYP7B1, CCN2, SAP30L, PAPPA, TERT, ISCU, TRAPPC2, FGFR1, BRCA1, EZH2, LEFTY2, MTA2, GSK3B, PRKAA1, SREBF1, TAP1, ADAMTS9, LCOR, DIRAS3, LOXL2, AGO4, UHRF1, RASGRP1, RUNX2, BMPR2, SYCP1, FGFR3, BCL2L11, NCKAP1, PDGFA, MEN1, MECP2, NSD3, CSNK1A1, CKB, TLE4, ACTB, PTK2B, CDH5, MUC1, FOXC1, DEFB1, VAV3, CDK1, NCOA1, BTK, SETD2, TFEB, DPYSL2, ERBIN, BID, CCN1, POLE3, HDAC1, SECISBP2, SPHK1, NRF1, NFATC3, WNT4, HIPK3, ITGB3, PROP1, AMOT, RUNX3, ABCC2, BCL6, KMT5A, SNX6, PRDM1, CYC1, TET3, HDGF

Column: mmc5.xlsx-TotalGO-Unnamed_421
Caption: Multimedia component 5
Genes (152): SLC31A1, PMEPA1, IRF7, PSMD9, PPP2R1B, AGTR1, CRKL, POLD1, TAB3, ADAR, MAFB, MACC1, E2F2, COPS5, FZD5, BMF, LIN28A, NRP2, NPAS3, RAN, SHC1, CRIM1, POLR1H, KDM3A, COPS8, IRAK1, RNASEL, SMARCA4, STAT5B, ETS2, CSF1R, MAPK7, HOMEZ, RAB24, KLF4, RAX, MCL1, IRF2, PLAG1, RHOA, EI24, ELMO2, SPRY4, GPR85, CARHSP1, PPP2R5E, PA2G4, STK11, PTTG1, MECP2, ACSL1, LDLR, CHRM1, BTRC, NR2E1, TOB2, SMAD5, HOXB3, THRB, RAD52, GDF5, HRAS, ELAVL1, CYP7B1, ERN1, PAK4, PIK3CG, NOS3, ERCC2, CD24, CDC7, HIF1A, PTEN, MAP3K7, KDM4A, COL4A1, MYC, FGA, FBXO11, MAP3K5, MED13, CDC42, FBXO31, NKX3-1, MET, SRC, CCN1, ITGA6, SOX2, JAK1, SREBF1, ATF4, GCFC2, PCGF2, BMPR2, NFIA, PRKCD, LPL, DAPK3, ILF3, MYADM, AURKB, ADCY6, PKN2, TRIM68, ZNF217, FLI1, BMI1, ARID1A, AGO1, MAPK8, GNAI1, GLI3, MASTL, HPSE, MBNL3, ATF3, CXCR6, KRCC1, TIAM1, MYD88, FGFR1, WWC1, RAB1A, CREB1, CHUK, MAP3K12, STAT1, TGFB2, ADAMTS9, PSMG1, TERT, NCOA3, SCAI, BRCA2, ZNF611, PAK2, SECISBP2, RYR3, TAF10, CDKN1A, TREM2, CTNNB1, HIPK1, HDGF, FAS, GADD45A, SIRPA, ACTG1, NFIB, TRAF7, BECN1

Column: mmc5.xlsx-TotalGO-Unnamed_422
Caption: Multimedia component 5
Genes (154): RHOA, TCF12, FRAT1, CARM1, XIAP, CRTC1, ATG12, PAK2, GRM4, COL1A2, ING4, VEGFC, PCBP2, IL6R, DNMT1, PIEZO1, COPS8, KLF4, SERPINB9, CDKN2A, NCOA3, PRPS1, MAFB, LRIF1, ZEB1, HIPK1, L1CAM, GDF5, NR4A2, ARID2, AR, MEN1, SEC24D, SMURF1, LPL, BID, CDKN1A, RAC1, IGF2BP1, ERN1, MYL9, ECM1, HMGA1, GATA3, SMARCA4, ETV1, CREB1, HSPA4, ANXA2, CD40, HIVEP2, PTP4A1, FBXO31, WT1, MTDH, THRB, CHEK1, SRCIN1, SETD2, ARNT, AKT2, CREB5, DNM1L, CHUK, NCOR2, FOXC1, NPAS3, PSMD9, TNFSF13, LDHA, REST, NR4A3, CISH, ILF3, ELF5, SOCS3, TRIM32, TCF7, ARFIP1, BRD7, BMPR2, MECP2, GNA13, TNIP2, NR1H4, FURIN, DKK1, CREG1, MEF2A, CCL5, HELLS, PIK3R1, BGLAP, FOXO4, MAPK7, BCL6, ZEB2, ANXA1, ONECUT2, BMPR1B, UBE2I, IL34, TCL1A, MXI1, DHFR, PER1, CXCL12, MMP16, IRF4, NODAL, TOPORS, PSME3, FMOD, SRGAP2, SUFU, TCF4, FASTK, MCL1, PPP2R2A, CENPF, CTNNB1, PPIB, E2F2, ZNF513, CASP8, ACVR1B, OXTR, RASGRP1, HDAC8, HMGA2, AGPAT2, LCOR, ATG16L1, EGLN1, NEDD4L, PBX3, ZNF611, COL3A1, ADAM9, PRMT5, SPP1, CHRM1, MAP2K7, SOX6, ID1, PTTG1, JAK1, ENG, NSD3, CXCL8, POR, PPARA, MRGPRF, MASTL
